Paper: PMC4420498
Source: Rummagene, which extracts columns of genes from supplementary tables. Genes are given as human symbols even where the study used another organism, and not in the table's order.

Column: pone.0123756.pdf-1-Tumor_suppressor_genes
Genes (8): BGN FST GPI HTRA1 LOXL1 LTBP4 PLIN2 SULF1
